Paper: PMC12295333
Source: Rummagene, which extracts columns of genes from supplementary tables. Genes are given as human symbols even where the study used another organism, and not in the table's order.

Column: ijms-26-06867.nxml-Table_1-Gene
Genes (7): BAX, BCL2, GAPDH, SOD1, SOD2, TCEAL1, TP53
